Source: Rummagene, which extracts columns of genes from supplementary tables. Genes are given as human symbols even where the study used another organism, and not in the table's order.

Genes (8): GAPDH NOS2 CD9 CD163 CD63 VEGFA CD86 MRC1
Column: mmc1.docx-2-Antibodies

Genes (11): VEGFA NOS2 STAT2 GAPDH STAT4 STAT1 CD163 IL4 STAT6 IL10 STAT3
Column: mmc1.docx-3-Genes

Genes (7): KRT5 KRT1 PECAM1 FN1 VEGFA GAPDH KRT14
Column: mmc1.docx-4-Genes

Paper: PMC11636135
